Gene lists read by software from the paper's tables and supplementary files (Rummagene). Names were converted to human gene symbols, whatever the organism studied; row order is not kept.

Genes (1699): ALDH9A1 WDTC1 MYO9B RAB11B VPS33B POLR2G PRKD2 TRAIP CERCAM CHCHD2 BHLHE40 PRELID1 APEH ATM CYC1 CABIN1 BCL3 EMC3 DMD OSBPL5 COG4 SERF2 FAM216A AFF4 RPL4 DEF8 GRAMD1A DNMT1 PRMT7 ASCC3 EIF3E HMG20B ATP13A3 CDC37 PYCR2 JMJD6 HFE STARD7 BAP1 UROD HAX1 CAND1 SELENBP1 MELTF GNPNAT1 THOP1 TRAF3IP2 RPL27A EXOSC8 EMP3 MLXIP RHOT2 ALDOA ABCC2 TMEM161A YIPF3 TIMCC NHP2 DBP MST1R IDH3B TSEN54 ATP5ME IGF2BP3 DDX39A ANAPC5 INO80 PHF8 COXFA4L2 TOMM22 PSMD8 ATAD3A PIN1 RBFA SRRT ERCC5 MVB12A PRKAG2 MRPS34 STRIP1 PPP2CB TMEM70 EZH1 PRPF40B VPS28 NEK1 MRPS11 MAP4K5 WDR59 EIF3C NUP88 RNF126 PVR SPATA7 IFIH1 PHACTR2 KMT2A SEC23A OPA1 ATP1A1 NCAPD3 NAV2 PPIA NPHP1 PCNT NSMAF NUP160 ECEL1 ANKRD13A SLX1B BRF1 ATAD3B RPLP2 DIAPH1 KLF4 AP2M1 OTUB1 LIG3 NUSAP1 PSMC4 ANTXR1 PTPN23 SLC35A5 FKBP9 CKB L3HYPDH VMA12 CDK10 TUFM GSK3B RNH1 CDC123 C1S GNA11 PFKL DNAJA2 MYH10 DPM2 SOS1 TMBIM1 CLK3 ACTN4 RPL24 GNAI2 ATP6V1D RPS11 LRRC37A CCNH PABPC4 RAB40B NPC1 STT3A FIBP NDUFS7 SLC22A5 PFDN5 SEL1L3 SREK1IP1 PPIB CUL9 CAPZA2 SCARB2 ALKBH3 MIEN1 MTHFD1 CUL4B MLX RPS12 NR1H3 IST1 SMARCA4 NMT1 ARID3A G6PD SMAD4 PLCG2 SETD4 WDR73 ABHD3 TMEM214 HEXA EFEMP2 EMP1 HERC2 SMARCD1 ABR PDCD11 ATF6B EXOC5 POLD2 RPL6 LNPEP MDN1 STIP1 RPS19 MLST8 ATP5PD DDB2 MAPK7 BPTF ATP2A3 S100A6 ATMIN SPCS3 USP8 CACNB3 NUP42 NEBL TRAPPC1 PPP1CA GINS1 EEF1G CENPK SLCO3A1 RPL7L1 SGSH PPP6R3 KCNAB3 SLC4A2 IQGAP1 CD46 TRABD ATP8B3 PLA2G6 MTHFD2 LIN37 SMARCD3 SRRM2 AAR2 RPLP0 COPS7B CCT2 RIOK1 PRMT2 EMG1 HSF4 GLE1 GAPDH HBA1 DYNC1H1 PRKCA CFL1 SMARCB1 CLN3 NUP214 TUBA1B UBFD1 TLE5 CYBA HMGCL RFXANK RUFY1 HMBS RIC8A CFAP20 NOMO2 TMEM131 TARS1 HAGHL COQ10A KAT6A STARD4 TPD52 GFPT2 TAFAZZIN HINFP AKR1B1 TBK1 NUP107 MBD6 CSRP1 SMG5 ZNF251 FASN MTX1 IMPDH2 RAD52 LGMN ATP5MF POLE4 ADPGK PHB1 HMGCR DALRD3 CTSA SIRT6 CALD1 NPR1 TYMP GUSB ERBB3 RALY DCXR DNAJC22 GSDMD RECQL5 SRP68 ENO3 TPI1 TMEM94 CEP170B STXBP4 CAT CAV1 PMP22 TACC3 AHI1 SLC25A45 STX7 COASY HTT MFN2 NELFE CUEDC1 SCAP MGAT4B AREL1 PLD2 GLT8D2 NSD2 AKAP13 NDUFS1 RHOBTB3 RBMS3 ASS1 PEX5 TMEM62 GPATCH4 OASL FAM168A COMMD3 E2F4 COX6A1 IRF9 TPCN1 LAMB1 MRPS18B DIXDC1 EIF2D UBE2F MYL6 HAUS5 ZNF143 QTRT1 ERBIN PAFAH1B3 CREBZF ALG5 NDUFB5 RPL19 HTRA2 COL12A1 TUBB4B YJU2B ANKFY1 LNPK MARS1 HSPB1 RPL14 PARP12 LTN1 TUBA1A SMARCD2 DNAJC17 NBEAL2 MRPL53 PPP6R1 LOXL2 MICALL2 RPL36 GK5 FLNB CAPN1 DCBLD2 MLH1 SNX1 ACTR10 PDIA3 GATA2 HARS1 DPP9 RAB17 XRCC6 MAPK12 ALG3 SACM1L FECH CRELD2 DNM1L ARMC8 GFUS NONO GPI AP2A2 RANBP1 SEMA3B SMN1 MTA1 CSK PCSK7 GSE1 NOMO3 SLC38A7 MAD2L1 ILKAP MACF1 REPIN1 CCAR2 HSD17B4 CHMP2A OAS1 PEPD MALT1 MAP2K7 RBCK1 CD63 PLOD3 PIMREG SCAI SULT1A3 L3MBTL2 ZBTB35 TTC1 DDX41 CNOT11 C2CD3 FXR2 RGL3 TKT EXT2 TMPRSS3 TACC2 OAZ1 ATRAID FBXO2 PAX6 PSME2 EPS8L2 TEX261 CEP250 HLA-A GRB2 CDK7 UQCC1 DCAF8 RBBP4 LGALS1 PRSS56 RPL18A MOV10 ENDOV ISYNA1 IMPA2 FKBP2 NUDT22 CANX NR2C2AP FAM133B EEF1A1 PSMA1 NUP85 BTN3A1 RPL8 FMNL1 ROGDI KIFBP ERCC2 MOB2 EEF2 DGCR8 ANKLE2 CLK4 PCBP2 CORO7 NOP2 ZNF195 RPS2 ECI1 BORCS8 ATP6V0B LGALS3BP HNRNPA2B1 CLASRP ARHGEF1 PITX1 UNC45A UBP1 LRCH4 RPL10 AAMP SMTN CISH WBP2 LDLR RNASEH2A GYS1 ABCB8 MGST3 NPTX1 SPPL3 TMED4 EDC3 CUL2 NME3 FBXO38 SIGIRR GPAA1 THAP7 DHPS MTFMT CPNE2 PAXX SP100 EIF4A1 STXBP2 PSMC5 PKDCC LTBP3 ADAM15 FIG4 P3H4 PSMB9 HBS1L ERCC8 OS9 GLB1 IFNGR1 ZFAND2A INTS3 SIGMAR1 KDM2B EXTL3 RPLP1 MRPL2 DUS1L EGFLAM STRN4 UTP20 SEC31B MDM2 HGH1 NOP53 CLTCL1 KCTD9 MAN2B1 PIGS PLXND1 TPM4 TPP2 SCAMP4 NDUFB10 NFE2L2 CLPP SUSD1 CSDE1 CALR GAK CBX2 ITGA3 CHD4 GNPTG E2F6 PFDN6 DCTN4 DPF2 DSP PRIM2 TRIP10 RAD21 STX3 SEC61A1 NSMF DCTN2 IGF1R PAIP2 MKS1 RPS27 PFKFB2 VPS25 ZFYVE21 CHKB SLC25A1 SYT12 USP30 SMARCE1 MAP7D1 RIPK1 HECTD1 SLC12A9 CPNE1 EXOSC3 CEMIP2 ATE1 TINF2 RNF10 SLC30A5 ERGIC1 PSG4 PCM1 DDX11 HEXB RNASET2 ARPC2 DNAJC7 FDFT1 COL1A1 BSG SLC3A2 RFNG PALS1 CD151 MAPK15 AGRN SMIM30 PRDX2 YIF1A PAFAH1B1 SEC31A GOLGA2 B4GALNT4 P4HB ATXN10 TERF2 DAP NAGK ETFA ASAH1 CLN6 PRPF8 TMEM147 CXXC1 TRAPPC13 HSBP1L1 SERPING1 SLC2A1 PILRB LRBA ARPC1B L1CAM ST3GAL3 SEPTIN5 MTFR1 NUCB2 SUMO3 MTERF4 ESS2 TIMM50 TNRC6A CSTPP1 IRAK4 MDH2 CLSTN3 RAF1 ACTG1 CTPS1 GFM2 CDCA7L PPP1R13B ZC3H7A MADD SHMT2 TRIM2 WIPI2 PLEKHJ1 TTLL3 MIA2 MTO1 PARP1 RABL2A GSDMB MCF2L GNAS CTNNB1 YEATS2 PSME1 CDK6 HLA-B PLCG1 YEATS4 ACADVL RACK1 FANCG CHMP2B MYO15B RAB8A DAZAP2 GRK2 RHPN1 NPRL2 CCT7 GREB1L ATP13A1 GOLM1 BBS1 CPT1C NVL SELENOM AKT1 NOL10 RPUSD3 MAP3K3 DDX23 STAT3 HLA-E ZNG1B KRIT1 KMT2C SCFD1 KDSR R3HDM2 IMP4 MUTYH NFATC2IP RNF213 DNAJC4 ELOVL6 NAT9 AGO2 TXNDC5 ASF1A NDUFAF3 RPL3 MIOS HDAC3 CHMP7 MAP2K2 ENTPD2 NDUFA9 YBX3 ELL2 RPL28 LSM4 SPAST ELMOD2 RPL13 COBLL1 DCAF7 CPSF1 IFT122 ATAD2B TUBB6 DARS1 NOM1 RCC1 CRIP2 LIMA1 ABCC3 NTRK1 SDHA ACTR8 RNF212 GNB5 ARL16 FSCN1 RRM2 TAF1C TK1 VPS53 RNF167 ZNG1A SH2D6 KAT2A KLHDC2 BMP1 KIFC2 VDAC1 RAD50 SEPTIN9 STIM1 DNASE2 CHRD MPDU1 CD81 WARS1 CCHCR1 ACO2 EMC8 PSMA2 MRPL4 NUCB1 MYO1E PHGDH ARL6IP6 TRAPPC12 RUSF1 LTBR RIPOR1 TSPYL2 PRCP AMPD2 CD44 CS NFAT5 SULT1A4 ZGRF1 HOOK2 MSTO1 NAXE ALG11 TIMM44 SUPT16H PMPCB PHB2 RELT TIRAP EML2 G3BP2 PI4KA ERCC6L2 PLOD1 BCR RTN2 COL4A2 IL32 ACTN1 WDR46 FARP2 IKBKG MTCH1 ERAL1 C1QTNF6 PRIMPOL LDHA RPTOR GAA ITGAV MAGOHB GNS LMNA NME1 TBCD SLC25A11 KDM3B COPS6 CWC27 TPM2 TNFAIP3 ATP6AP1 AP3D1 CZIB LLGL2 OFD1 FADS2 MACROH2A1 NSFL1C UBTF PPP1R10 CBS P2RX5 PRR14 ARIH2 YARS1 MAK16 PML CLTC RAC1 NUP155 PGD MZT2A MAN2C1 C3orf62 SIKE1 USP36 FLNA TFDP2 ACSF2 CDK2AP2 LIG1 SUPT4H1 TMEM134 ZNF136 LDHB SNRNP200 AMFR FBLN1 FOXRED2 RPS27A LZTS2 TRAP1 INO80E SCARB1 CYFIP1 PRKAR1A EPB41 BIRC6 ABCA2 EML4 NOSIP COP1 NDUFB8 NT5C3B MLF2 SYNE1 HNRNPA1 TMX1 IPO4 COPA PLPP2 WBP1 MIF4GD FBXO17 COMMD2 SLC25A29 GGA3 MYO19 CAPG RPS5 ST6GAL1 TTC23 DDB1 EEF2KMT ENOSF1 NDUFA13 FBXL8 PI4KB SUN1 POLR2E RFT1 NFKB2 CCDC57 TCHP ACY1 NOL3 GRIPAP1 EVL RPL27 CMIP LARP1 ZBTB11 TPM3 RPL9 HNRNPL NECAB3 SAP30BP U2AF2 ZNF169 PMM1 PRR13 CAD LAMA1 RPL13A KIF20A HDLBP CDK5RAP2 EDEM1 HSF1 CUTA NELFCD MICAL1 NAA10 NPRL3 DENND4B MTG1 STK10 BTF3 GTF2IRD2 COMT HGS VPS11 ENO1 ATXN2 GNPTAB RAB4B KRI1 NDUFS8 UBXN1 CIB1 ADA EIF4A2 UXS1 ANP32A JPT2 IFRD2 MRPL52 C19orf33 CSNK1G1 NDUFS2 MDGA1 FBXW5 TMEM63B HEATR3 ATN1 RPS6KB2 H3-3B NIN RCCD1 ERMP1 PDLIM7 FNDC3B NDEL1 ASH1L LMAN2 EMC4 SFI1 PICK1 LCMT1 STAT1 EGLN2 TOM1L2 SLC38A6 GAPVD1 CHD1 USP15 SLC25A3 TMEM234 APTX QARS1 POLR1C KRT7 UPF1 HNRNPH1 RBM22 SPACA6 RALGDS NOB1 MAD2L2 MBD3 SLC41A3 GGA1 SSR4 HLA-DMA PGGHG KAT5 MED28 CAPZB PSMD13 NME4 DRC3 TCEAL4 UBL5 DPAGT1 EMC9 NBR1 WDR12 LARS1 RPL18 ABHD17A TRIM28 GPS1 RBBP8 PBRM1 GPX4 DENR PPP1R35 GLYR1 CHD8 CLCN7 TRAPPC4 APPL1 ABCB6 ATG4B GSTZ1 MRPS33 NMRAL1 ADCY3 SDF4 RPS10 DDA1 SGSM2 RPS17 SGCE RPSA AKAP8L ANAPC13 OXA1L DAZAP1 FBXL6 NSD1 MED15 PSME3 CKAP5 MRPL43 USF1 IGFBP3 ZNF740 MAU2 TUBGCP2 PAN2 NOL9 SNX17 EIF3F MDC1 MICOS13 AFG3L2 FASTK SRI SIRAL1 HLA-C EIF3G VPS29 VCPKMT SPG11 AHSA1 MAP2K4 DRAP1 MRNIP MATCAP1 NAPRT SATB2 USP5 PTPN12 RPS14 SEC13 UQCRC2 ETFB TMEM243 SNRPG TCF12 PSMD12 DYRK4 MAPK8IP3 DGKA RAD18 PLPBP MAGI1 MGST1 FUS DHX38 FAM234A GMPR2 PKM ZNF408 PANK4 EPAS1 NR2C1 LPIN1 RAB7A MIF YKT6 BTBD6 ATAD2 EIF3I BRAF METTL26 FANCL IKBKB ACD EHBP1L1 THYN1 C8orf33 SFXN4 SEPTIN11 SLC27A3 VARS1 THOC1 TRIM6 RPS28 CGA HADH RAB2A ZNF692 MCM7 PRKCSH RTN3 PRSS53 SHARPIN MYL6B ADD1 SNW1 ABLIM1 RGS3 KLHL35 NFKBIA PCNX4 YIPF2 RPL38 PRPSAP1 ENKD1 TK2 MUS81 CCDC180 WIPI1 NPM1 SLC2A3 ZFYVE27 SEC14L1 CNOT12 FANCA AGAP3 HACL2 SH3GLB2 RPN1 TMED10 AARSD1 GLMP UBE3C INPPL1 TNS1 NCK1 ECH1 AP2S1 HDAC7 GPBP1 POLR3C PRPF31 DBI MPI FANCE METTL17 IQCH GEMIN2 PNKP TPP1 WDFY1 AP3B1 MYOF KDM1A CTSB ITPR1 PPFIBP1 KANSL1 GUK1 NDUFV1 NCOR1 EIF3K ATXN7 ZDHHC4 TBC1D8 SNRPD3 SETD5 THOC5 TUBB2A STAMBP EIF2B5 MYH9 RHOQ MCM3AP SLC16A3 TAF11 SLC11A2 CTSL DDX52 PPIL2 MFSD6 MRI1 HYOU1 ECHDC2 H2AZ1 CCM2 COG2 PTPN18 USP34 ANKZF1 CLDND1 TCF25 INO80C TAF12 MBD1 PSMB4 PLOD2 UBE2M CTSZ TMEM123 CCZ1 CTSD CHN1 FAM50A PRKAA1 CLPTM1L GATB SAP30L ERI2 ANAPC1 SLC7A5 EPHB4 CNPY2 NOC2L DHTKD1 ELP2 PCOLCE2 EIF2B2 APEX1 VEGFA TNPO1 EIF5 TRIM41 ZNF331 SYPL1 EFR3A ZNF654 UBE2I RABL6 ANKRD11 ARRB2 MRPL49 DTYMK ATOSA TMA7 SLC39A7 MKNK1 MEIS2 RNASEK LRRC37A2 OBSL1 KRT8 FLII QDPR CERT1 DNAAF4 PTPRK KRT17 BLTP2 SGSM3 ADAR MRPS24 MED13L ILF3 PTMA GGH GPAT4 SNF8 DNAJC21 USP22 DDX5 CEP164 STAT5B SGF29 DNM2 SPG7 EMD SBF2 DICER1 TAF2 POP5 DENND5A DBN1 HEY1 TMEM106C LTBP4 HES1 EEF1D CALCOCO2 NAMPT DDX49 SREBF1 WDR18 PIH1D1 PPFIA1 NDUFA2 CC2D1B C2CD5 HACD3 RFC5 ZFYVE19 THBS3 IFT43 PLXNB2 GPS2 ANKH GADD45A GOT2 ESYT3 TTC4 DKC1 KLK1 MACROD1 FHOD1 ACAP3 SF3B3 NABP2 SMAD5 NAP1L4 TXNRD2 STXBP3 AURKB SIRT2 CBLB SPTY2D1 NADSYN1 NCOA1 HELB BCAP31 WDR6 FXR1 MCM10 COTL1 KIF22 RASSF5 FAM3A TNS2 CDK18 BBC3 NEDD4L TMEM135 PRKACA ZFC3H1 C1orf159 TAF1D HES4 ZFAT SSR2 AP3S2 L3MBTL1 NGDN WDR45B ZFP62 STX4 FAS PLK1 IARS1 BOLA2B NARF SART1 TBC1D9B ALDOC CDC34 FURIN COX4I1 TRIO SARS2 SEH1L NUP188 LAMA5 TMEM259 DHCR7 TALDO1 NARS1 NDRG1 EIF2A ZFTRAF1 AP1M1 SPEN PSMC2 OPHN1 MED6 ERGIC3 RNFT1 MYO5A DAGLB FIP1L1 TLE2 PTGR1 CD9 EXOC3 PWWP3A AARS1 RPL21 PSMD4 VBP1 EIF3L MORN1 KLHL18 RBL2 EIF2B4 DRG2 TSC2 TUBE1 SLC35B1 ALDH7A1 LETM1 BRWD1 KIF2A PET100 AAK1 PSMB6 PFKM NPHP4 ANKRD13D CCDC47 RGS12 VCP MLKL NDUFA10 SF3A1 APH1A CIRBP WDR19 NAA40 AJUBA SIDT2 HAUS1 GBF1 AOPEP PDHA1 SF3A2 PPP5C TBC1D15 SGK1 TBC1D20 GLI1 ARF5 ELAC2 POLG SVIL RBMS1 AAAS RBM6 XPO6 PNPLA6 LSM7 TAX1BP1 LRRC45 POMGNT1 PCLAF NUP54 NEK9 SF3B1 ANKS3 GIGYF2 SLC29A1 STX8 MKNK2 EPOR CAPN3 FDPS CSNK2B ECT2 TSPAN17 NME2 PDHB CLU SLC38A9 ARHGEF28 WDR74 SPTAN1 TPD52L2 INTS11 BRCA1 PDCD2L CDK5RAP3 CALM3 PPP4R1 CHPF EMP2 ATP6V1C1 CLOCK NARS2 MPV17 NRBP2 AQP3 EIF3D CCDC88C NT5C WDR27 RUVBL2 ELOC MEIS1 DNAJB5 MRPS27 TWF2 APP C11orf58 HNRNPUL1 PUM1 XPNPEP1 OSBPL2 OSGEP MAN1B1 NT5DC2 MBTPS1 SHMT1 MRPL17 SMOC1 RERG TUBG1 ALMS1 TTC17 REEP6 PNPLA2 KDELR1 RGL2 DESI1 MBOAT7 RMDN3 SEPSECS ADSS1 GSTK1 ATXN2L FKBP3 ACAT1 MAP4K3 CHMP1A EXOC7 USF2 MDH1 NUDT21 MRPL38 POLR2A SH3D19 TSPAN31 TMA16 EXOSC2 CRELD1 ATPAF2 DLG5 PTBP1 BRD8 CDK4 CC2D1A CACUL1 UBE2O IFI30 CCDC77 PTTG1 GPRC5C ANO7 HDDC3 ACIN1 YBEY SSBP4 C1R DNAJB2 BUD31 PIGT TMEM107 STRADA PSMD11 MRM3 TRMT112 AP1AR PPM1G KRT18 PEAK1 TTC5 UBA6 SPAG4 TFIP11 ALDH3A2 MSN NDUFS3 G3BP1 VMP1 MCRIP2 C5orf34 GDI1 IMPDH1 OSBPL1A NEU1 NHLRC2 PCCB SPHK1 ST13 RWDD2B HR DGAT1 NAPA PRSS21 SGTA PSMC1 RAB26 RPS19BP1 CCNT2 ARHGDIA ACSL3 DEPDC1B IDH1 SRRM1 POLR2I PSAP AUP1 VPS52 PKP2 LAMB2 DPP7 TRMU NFX1 TMEM59L BBS4 RAB24 STXBP5 PARK7 SARNP CCDC12 RAP1GAP UBXN6 AATF ARMC9 TOX4 GLS UVRAG BEGAIN G6PC3 EIF4G1 STK25 DENND3 RPL35 MED17 CEP104 DOCK5 PHYKPL MCM2 TNPO2 SPATA20 ZDHHC11 NFYC FARP1 HSPA5 FLOT1 KIDINS220 MICU1 EPG5 NDUFB9 GRHPR BICD1 POLR3E LONP1 ATF7 PRMT5 TFRC
Column: 41420_2026_3246_MOESM16_ESM.xlsx-NUP160_lncRNA_transcript-gene_name

Genes (17): NUP93 DDX39B RBM8A NUP153 NUP160 MAGOHB NUP133 NUP98 NUP88 NUP214 AHCTF1 NUP107 CASC3 MAGOH NUP205 ALYREF NUP62
Column: 41420_2026_3246_MOESM17_ESM.xlsx-siRNA-Supplementary_Table_3_Sequences_of_siRNAs_used_in_this_study

Paper: PMC13631367 (part 2 of 2)
